Paper: PMC6836538
Gene lists read by software from the paper's tables and supplementary files (Rummagene). Names were converted to human gene symbols, whatever the organism studied; row order is not kept.

Column: 13059_2019_1801_MOESM2_ESM.xlsx-Table_S9-PubMed_hits_results_of_differently_significant_genes_of_Schizophrenia
Caption: schizophrenia, the top driver tissue remained the frontal cortex (BA9) (p = 3.3E−11 and **2**)  Supplementary Excel tables (XLSX 233 kb)
Genes (57): TMEM243, ATG13, MOB4, NT5DC2, ZFYVE21, FURIN, EPN2, RRN3, IL1RAPL1, CHRNB4, PPP1R16B, ETF1, DRD2, NRGN, SUGP1, TMEM219, CLP1, YWHAE, FES, ADAMTSL3, FAM177A1, ZSWIM6, LPAR2, ESAM, COQ10B, FXR1, SPATS2L, CDK2AP1, NEK4, HIP1R, BNIP3L, HSPA9, PSMA4, NTAN1, PCCB, SREBF1, NEK1, TCF20, CLCN3, ABCB9, PRSS35, WNT2B, SNORC, DMTF1, PPP2R2A, TYW5, NGEF, PPP2R3A, WDR73, CACNA1C, MTMR4, SEPTIN4, RBMS3, NT5C2, KMT2E, SEPTIN3, KLC1

Column: 13059_2019_1801_MOESM2_ESM.xlsx-Table_S9-Unnamed_7
Caption: schizophrenia, the top driver tissue remained the frontal cortex (BA9) (p = 3.3E−11 and **2**)  Supplementary Excel tables (XLSX 233 kb)
Genes (306): ZNF664-RFLNA, ARHGAP40, AP3B2, CUL3, FES, CCDC188, SEMA3G, DMTF1, MARS2, STIMATE-MUSTN1, GPM6A, SKAP1, UQCC5, SMPD3, DSTYK, TWF2, CPEB1, SREBF1, CSMD1, GOLGA6L4, CD47, ITIH4, ERBB4, FAM216A, ACTRT2, DLGAP2, MMP16, OGFOD2, GMIP, CCDC175, ARL6IP4, PHF3, RAD9B, GID4, ADAMTSL3, BOLL, AKT3, TMEM243, SFXN2, COL4A5, KCNB1, PTPRF, IREB2, PHF7, ABCB9, ARL3, TAOK2, MDK, CLCN3, TANGO2, SPATS2L, BAG5, COQ10B, ZNF423, CCDC192, IL1RAPL1, MFAP4, KCNJ13, SLC9B2, CPNE7, SSR2, RPEL1, WDR73, DGKZ, MLXIP, MAD1L1, KLC1, C3orf49, MVK, FHIT, PCCB, NDUFA6, REEP2, JMJD1C, FIMP1, GATAD2A, ZNF408, IMMP2L, BNIP3L, HMOX2, MTRFR, ICE1, TRPC4, GNL3, FXR1, SLC68A1, ANKRD44, ZNF664, GLT8D1, ATP2A2, VPS37B, SATB2, GPN3, NGEF, CDC25C, FAM177A1, PJA1, RTN1, RERE, CAPZA1, RBFOX1, SNORC, SLC32A1, KCNN3, SHISA8, NEURL1, CUL9, VPS29, GLYCTK, ATPAF2, MSANTD2, PPP2R2A, ESAM, DMD, ATXN7L1, RANGAP1, EPO, TMEM81, WNT2B, DRG2, NMRAL1, RGS6, CYP2D6, MRTFA, CHRM4, PPP1R16B, INO80E, SDCCAG8, SLC25A17, ZDHHC5, ZFYVE21, THOC7, MAIP1, TCF20, ZSWIM6, HVCN1, SDK1, PITPNM2, SPCS1, NRGN, RUNDC3B, TMCO6, HARBI1, RPS13, TYW5, CHRNA3, WBP1L, MPHOSPH9, ITIH1, SRP54, SORCS3, EFHD1, ELOVL7, ALPK3, CACNB2, ITIH3, GALNT10, ADAMTS2, CDK2AP1, TOM1L2, ZSCAN2, SBNO1, RBMS3, ACTR1A, PBRM1, TNFRSF13C, EMB, YWHAE, KDM4A, SUGP1, MSL2, CENPM, PBX4, TARS2, THRB, TFR2, SELENOH, DOCK11, ARHGAP1, XRCC3, NBPF19, NEK4, FURIN, ST7L, PPP1CC, ALAS1, ZNF365, IGSF9B, PSMA4, FOXP1, WBP2NL, CLP1, NMB, FTCDNL1, VSIG2, HCN1, TRANK1, RPTOR, FAM120A, CNNM2, RRN3, SEPTIN3, PPP2R3A, MAU2, NSD3, GIGYF2, ELAPOR2, EMX1, KMT2E, TSNARE1, MAN2A1, STAB1, PLCL1, CALN1, TRAF3IP2, PRSS35, KMT5A, ANAPC7, CACNA1C, SMIM45, MOV10, ALDOA, GIGYF1, HYAL1, HSPE1-MOB4, PPM1M, NLGN4X, DRD2, ATXN7, MRPL33, TMEM219, DYNLT2B, EP300, DPYD, ETF1, NT5DC2, SF3B1, FANCL, MYO16, CHRNB4, TRPS1, MOB4, NTAN1, ATG13, PPP1R13B, NOS1, SMARCD1, HIRIP3, SNAP91, KCTD13, HIP1R, LPAR2, SLC4A9, TLCD3B, VRK2, TTC12, RFTN2, SUFU, NRXN1, MEF2C, TM6SF2, TRIM8, IK, WDR82, NEK1, HYKK, AMBRA1, HSPA9, SEPTIN4, ZEB2, CHADL, SEC11A, MTMR4, SRPK2, RAI1, CACNA1I, EPN2, RHBDL3, FAM53C, WSCD2, CYP17A1, SEMA3F, BORCS7, DOC2A, FRMD4B, SRR, SMG6, DNASE1L1, SFMBT1, PEG10, DNAJC19, MUSTN1, LIN28B, ACTR5, ARPC3, STIMATE, TEX14, PRR12, KDM3B, MINDY2, SEMA6D, YPEL1, L3MBTL2, NT5C2, ADAM10, EPC2

Column: 13059_2019_1801_MOESM2_ESM.xlsx-Table_S10-PubMed_hits_results_of_differently_significant_genes_of_Bipolar_disorder
Caption: schizophrenia, the top driver tissue remained the frontal cortex (BA9) (p = 3.3E−11 and **2**)  Supplementary Excel tables (XLSX 233 kb)
Genes (34): DMRTA2, FADS2, LSS, RBKS, ECM1, LRRFIP2, RCE1, LMAN2L, UPF1, SLC25A17, TAOK2, MZF1, LETM2, MCHR1, GATAD2A, NT5C, FMC1-LUC7L2, CACNA1I, WDR73, FAF1, TARS2, LUC7L2, FBLN2, NPL, TRIM28, TXNDC9, ZSCAN31, TDRD5, REV1, SUMO2, MBTD1, ZSCAN2, NCAN, KCTD13

Column: 13059_2019_1801_MOESM2_ESM.xlsx-Table_S10-Unnamed_7
Caption: schizophrenia, the top driver tissue remained the frontal cortex (BA9) (p = 3.3E−11 and **2**)  Supplementary Excel tables (XLSX 233 kb)
Genes (135): UBTF, PKNOX1, TAOK2, TM6SF2, RIN3, TXNDC9, TBC1D4, HROB, TARS2, TMUB2, CADM2, ADD3, BRAF, SLC4A1AP, HDAC5, COL21A1, ZNF584, HAPLN4, NT5C, BABAM2, CA10, SLC18A3, CHMP2A, LRRFIP2, CDKN2C, IFT172, FAF1, TLCD4, YBEY, LUC7L2, PDE4D, STK4, TTBK1, ATXN7L3, PHPT1, CD276, YJEFN3, REV1, TDRD5, DLGAP2, MACROD2, TTC22, DNAJB7, MCM3AP, ECM1, TRIM28, CSMD1, SEMG2, GOLGA4, FADS2, NRXN3, LYG2, NMB, MBTD1, CACNB2, KCNG2, HLF, UBE2M, LMAN2L, MYO5A, C21orf58, MAU2, ST13, MZF1, NPL, SUMO2, CAAP1, ATP6V1G3, SLC25A17, SUGP1, SNTB2, FMC1, TRANK1, C2orf69, ADAMTS10, MTSS2, SSBP2, WFDC12, LYG1, DMRTA2, SPATC1L, PRPF3, FMC1-LUC7L2, ZSCAN31, FBLN2, KCTD13, UPF1, NCAN, BICRA, SETBP1, ZSCAN2, RBX1, ABCC3, CACNA1I, ASB16, WDR73, MCHR1, SLPI, RCE1, LSS, ADAT2, NDUFA13, SLC44A2, DDX19A, TSSK6, IFT57, RBKS, WFDC5, CD47, TCERG1, DDHD2, SCN2A, FER1L5, CILP2, KCNG1, SNAP91, CHAT, INSYN2B, SPATC1, NSD3, LSM1, XPNPEP3, TYW5, MLH1, BAG4, KCNS1, GNAQ, PBX4, LETM2, PLEKHO1, CACNA1C, ZKSCAN3, SLC4A1, ITIH1, GATAD2A

Column: 13059_2019_1801_MOESM2_ESM.xlsx-Table_S11-PubMed_hits_results_of_differently_significant_genes_of_Coronary_artery_disease
Caption: schizophrenia, the top driver tissue remained the frontal cortex (BA9) (p = 3.3E−11 and **2**)  Supplementary Excel tables (XLSX 233 kb)
Genes (21): PCSK9, WDR12, MIA3, TCF21, AIDA, ICA1L, ABI2, ATXN2, GALNT4, HECTD4, SLC22A2, YIPF2, NT5C2, BCAM, APOE, CDKN2A, TGFB1, POC1B-GALNT4, CFDP1, AS3MT, BCAR1

Column: 13059_2019_1801_MOESM2_ESM.xlsx-Table_S11-Unnamed_7
Caption: schizophrenia, the top driver tissue remained the frontal cortex (BA9) (p = 3.3E−11 and **2**)  Supplementary Excel tables (XLSX 233 kb)
Genes (87): ILF3, TMED1, RPL13, TNS1, HECTD4, LPL, EDNRA, KANSL1, SMG6, YIPF2, RPL6, AIDA, ACAD10, AXL, LPA, MAPKAPK5, APOC1, PSRC1, PLG, CHST6, NECTIN2, BORCS7, ABI2, STAT2, DNM2, ABO, SLC22A3, TMEM91, PLPP3, KANK2, MORF4L1, CARF, GALNT4, POC1B-GALNT4, LDLR, CYP46A1, CFDP1, COL4A2, CARM1, VAMP5, AS3MT, NBEAL1, ALDH2, TIMM29, NT5C2, TGFB1, GNAI3, FAM117B, SMARCA4, MYBPHL, MRAS, TCTA, SLC22A2, IGF2R, MTAP, TCF21, ATXN2, CELSR2, TOMM40, CDKN2B, HHIPL1, PCSK9, TRAFD1, MIA3, BCAM, TMEM170A, COL4A1, VAMP8, MST1, C19orf38, RAPH1, PAK1, AGPAT4, ICA1L, BRAP, CTRB2, HNRNPUL1, CTRB1, PHACTR1, COG5, CYP20A1, APOE, WDR12, ADAMTS7, BCAR1, SLC22A1, CDKN2A

Column: 13059_2019_1801_MOESM2_ESM.xlsx-Table_S12-PubMed_hits_results_of_differently_significant_genes_of_Rheumatoid_arthritis
Caption: schizophrenia, the top driver tissue remained the frontal cortex (BA9) (p = 3.3E−11 and **2**)  Supplementary Excel tables (XLSX 233 kb)
Genes (132): H2AC8, FEN1, H1-2, APOM, HLA-DMA, H4C6, LY6G6F, H2AC12, HLA-DPB1, PLD4, RPS10, DOLPP1, PFDN6, NELFE, ABCF1, AIF1, RPL3, WDR46, TNFSF4, ITPR3, POLR1H, LY6G5B, H4C12, SYT6, AGER, NKAPL, ATM, HLA-DMB, BAG6, SLC17A4, GPSM3, TRIM10, CDCA3, DDX39B, AP4B1, AARS2, SLC44A2, BTN3A3, RAB5B, SYNGAP1, RPP21, BTN3A2, HLA-DPA1, ABHD16A, BRD2, HLA-A, BTNL2, PPT2, LRCH3, DXO, C2orf42, H2BC17, B3GALT4, PRXL2B, VCAN, HSPA1B, BAK1, TRIM26, HPN, RTKN2, FCRLA, CD28, TSTD2, CFB, HLA-DQA1, CLIC1, PRSS16, LSM2, EHMT2, NPAT, OR12D2, CCHCR1, ARHGAP4, MDC1, HLA-B, NRM, HFE, PTPN22, ZBTB12, H2AC4, H3C7, ZNF311, AIRE, GPLD1, H2BC3, ZSCAN16, RNF5, VWA7, BTN2A1, LST1, C6orf47, PBX2, TNFRSF14, NCR3, MCCD1, NFKBIL1, DDR1, MOG, H2AC15, GRM4, PSMB9, PSMB8, POU5F1, C6orf136, PPP1R18, RPS18, HSPA1A, ZFP57, ZBTB9, CUTA, PRR3, CCR2, ZNF391, HLA-F, NCBP1, ZSCAN31, VARS2, UBD, C4B, ERBB2, SLC44A4, DRC9, VPS52, TCF19, HMGN4, GTF2H4, HLA-DQB1, UQCC2, H2AC6, PMEL, CCR5, ZSCAN23

Column: 13059_2019_1801_MOESM2_ESM.xlsx-Table_S12-Unnamed_7
Caption: schizophrenia, the top driver tissue remained the frontal cortex (BA9) (p = 3.3E−11 and **2**)  Supplementary Excel tables (XLSX 233 kb)
Genes (457): LY6G6F-LY6G6D, IKZF3, OR12D1, RBPMS, NELFE, PHF1, PACSIN1, MFN2, TMEM187, RXRB, TUBB, ZKSCAN8, TAP2, H4C7, GNL1, SLC27A4, TMPRSS3, MECP2, PHTF1, P2RY10, SLC44A2, POU5F1, MAS1L, GABBR1, RGS22, RTKN2, PTPN22, PDE4A, H4C1, AUTS2, PPP1R10, ATF6B, POLR1H, UBD, TRIM39, GPLD1, SYT12, FDX2, FOXJ3, ARHGAP26, FGD2, SYNGR1, H2BC5, FKBP5, C3, FKBPL, TMEM108, HLA-DOA, BAG6, HLA-E, TBC1D5, H2AC7, PPP1R18, VARS1, PPP1R11, CLNK, DHX16, TSBP1, HSPA1A, H2BC15, H3C6, LRCH3, AHNAK2, PTPN2, ICAM1, IP6K3, ILF3, RAVER1, HLA-F, KIAA0408, LST1, H3C12, BTN3A3, SCHIP1, PGBD1, ZSCAN31, B3GALT4, EGFL8, ZSCAN16, H3C4, SPC24, DAPK1, OR2J1, ZNF184, LSM2, ZSCAN12, KCTD20, MSH5, LEMD2, ICAM5, APOOL, CD40, ORMDL3, LY6G5B, SYT6, RPS10, TRDN, NFKBIL1, MUC22, OR12D3, KIFC1, H4C12, CUTA, C20orf96, CDSN, BTN3A1, GPSM3, SLAMF6, MUC21, MMEL1, ALDH2, SRPK2, ARHGAP4, TRIM39-RPP21, AARS2, EHMT2, SCAND3, OR2H2, HLA-DOB, FCRLA, SPATA31F1, ICAM4, FEN1, BTNL2, IER3, ZKSCAN3, HLA-DRA, TCF19, ASB7, C4B, KEAP1, H2AC8, HIPK1, XPA, ATM, GSKIP, SLC38A11, ZPBP2, WDR46, C6orf47, H4C6, PMEL, TAGAP, UQCC2, IL21, NFKBIE, ERBB2, POGLUT3, MRPS18B, NLRP8, STAT5A, MIIP, LOC110384692, H2AC6, EOMES, SMIM29, ZKSCAN4, RING1, PADI2, TMEM151B, PGAP3, MCCD1, FLNC, TAPBP, HLA-DMA, MDC1, H2AC17, LTB, GPX5, ZSCAN26, RPP21, RNASET2, FBXL20, CCR3, SLC17A3, FLOT1, SAMD12, TRIM38, DOLPP1, RAB35, ZC3H12C, TMEM131, MIGA2, C6orf15, TRPM2, ZFYVE28, NCR3, SCGN, TAP1, GPX6, H1-1, NET1, NAA10, HLA-DQB2, HLA-A, DISP3, COPA, ZNF85, CDCA3, MPIG6B, LY6G6F, NUDT3, YRDC, RENBP, VPS52, ZFP57, H4C4, MANEAL, H4C11, MOG, PNMT, GPANK1, H2BC3, HLA-DPA1, BTN2A1, BTN2A2, H3C2, ICAM3, PRRC2A, OR11A1, LY6G6C, CDK2, UAP1, COL11A2, ARHGEF33, ICOSLG, GSDMB, SYNGAP1, CREBBP, TNFRSF14, DCAF8, HSPA1L, PLD4, MAGI3, H2AC15, ITIH5, HLA-C, DXO, ATP6V1G2, ZSCAN9, OLFML3, SFTA2, PSMB8, PEX19, NCBP1, HNRNPLL, GAS2L3, LY6G5C, H3C1, CSNK2B, ABHD16A, CARMIL1, CCHCR1, PSORS1C1, RPS10-NUDT3, TRPV1, AP4B1, RAB5B, H1-2, OR2B6, CNTFR, HLA-DQA2, HLA-DMB, CCL21, APOM, ABCF1, CLIC1, SLC39A7, CCR2, HLA-B, H2AC1, AKNA, TYK2, TNFSF9, C11orf65, CTLA4, AGPAT1, NEU1, RPL3, ABT1, ATAT1, DAXX, BCL2L15, PXT1, C1orf198, SLC17A2, SLC35B2, UHMK1, SLC17A4, RNF39, PRSS16, HMGN4, MAML2, VWA7, BCL11B, TRIM27, CCR6, BLTP3A, H3C7, ZGLP1, STAT5B, SP3, DRC9, OR2J3, RGL2, RSBN1, H4C5, SUOX, DACH1, MORN2, BTN1A1, UBASH3A, TCAP, MYO1B, MUCL3, C4A, OR14J1, MIEN1, CD22, ZBTB9, TSTD2, C6orf136, NKAPL, BAK1, GARIN6, SAPCD1, CYP21A2, PSMB9, H1-6, H3C8, MLN, OR2H1, POM121L2, HLA-DQB1, AGER, AIRE, NOTCH4, ITPR3, CCR5, RNF5, PRXL2B, ATG2B, OR2W1, C1orf122, TNPO3, GRM4, DDAH2, DDX6, PPT2, HFE, FYCO1, H4C13, SLC44A4, TRIM26, ZBTB22, C4B_2, NPAT, ZBTB12, HSPA1B, RNF146, ZNF165, PBX2, BTG3, RPS18, DCLRE1B, HMGA1, PANK4, HLA-DQA1, SKIC2, OR5V1, ETV7, H4C2, FRMD5, CEP41, C2orf42, HSD17B8, PFDN6, FLI1, RASGRP1, CD9, HCFC1, MTCL3, DDR1, HLA-G, H2BC17, VCAN, NUP58, ZDHHC22, DRC5, H1-4, ZSCAN23, PEA15, ECHDC1, LY6G6D, RPS26, PKHD1, TRIM40, IRF5, H1-3, OR12D2, ARMC12, OR10C1, CFB, H4C8, OR2B3, CIPC, LTA, PAPPA, ZNF76, PSORS1C2, BRD2, H2BC1, TNXB, MICB, TNFSF4, EPHA10, AIF1, TRIM15, CDH23, CCR1, VARS2, TNFAIP3, MICA, SHISA2, ZNF391, GRB7, SPRED2, TFF1, TRIM10, MTCH1, PRRT1, HLA-DPB1, PRKCQ, NRM, C2, SLC17A1, WHR1, CD28, SHPK, TRIM31, IRAK1, OR2J2, TNF, MRS2, PRR3, H2AC12, H2AC4, ZNF322, H2BC12, ARID5B, GTF2H4, BTN3A2, DDX39B, HPN, ANKRD55, ZNF311, RIPOR2

Column: 13059_2019_1801_MOESM2_ESM.xlsx-Table_S13-PubMed_hits_results_of_differently_significant_genes_of_Total_cholesterol
Caption: schizophrenia, the top driver tissue remained the frontal cortex (BA9) (p = 3.3E−11 and **2**)  Supplementary Excel tables (XLSX 233 kb)
Genes (94): HLA-DQB1, NDUFA13, PPARG, LY6G6F, MUC21, ILRUN, ZHX3, KAT8, SLC44A2, PPM1G, NOTCH4, BUD13, RPP21, GPR146, RPL7A, PARP10, ATXN2, IGF2R, AGER, CBLC, TM6SF2, LTA, HFE, RSPH6A, ELAPOR1, BCAM, MUC22, FADS1, CARF, TCF19, PRRT1, ANKDD1B, APOC2, BLTP3A, DDX28, FEN1, DNM2, TXNL4B, SH2B3, PACSIN1, MCCD1, HLA-C, BCKDK, GPN1, EVI5, RGS12, TRIM39-RPP21, R3HDM1, SORT1, GLMN, PLG, VARS2, GNL1, AMPD2, FAM117B, GNAT2, TRIM40, SLC22A3, CCDC92, SP4, HP, GATAD2A, DNAH11, NFKBIL1, RAF1, NSMAF, HGFAC, OGDH, NCAN, SYN2, TOP1, ATXN1L, GMIP, ANKRD31, UGT1A1, SUGP1, HLA-DRA, MICA, ATXN7L2, APOA4, DARS1, DXO, RAB3IL1, DYNC2LI1, DDR1, LPIN3, DHX16, PRRC2A, HPR, VIM, TIMD4, ADAP1, ABCG5, TNXB

Column: 13059_2019_1801_MOESM2_ESM.xlsx-Table_S13-Unnamed_7
Caption: schizophrenia, the top driver tissue remained the frontal cortex (BA9) (p = 3.3E−11 and **2**)  Supplementary Excel tables (XLSX 233 kb)
Genes (372): YJEFN3, LCT, GTF2H4, POLK, ATXN2, SUGP2, CHD6, GPN1, ZNF101, CCHCR1, MSH5, MAMSTR, TRIB1, LDLR, EIF2B4, VARS1, HGFAC, PRRC2A, C2, GNAI3, ATG4C, PAFAH1B2, MEIOSIN, SURF4, CLPTM1, CCDC116, ASAP3, SLC44A4, RPL7A, LIPG, PMFBP1, SLC22A2, FAM162A, HFE, TRIM31, DAGLA, APOA4, GSTM4, RGS12, HLX, TRPS1, PPARG, NFKBIL1, PSORS1C1, NDUFA13, CBLC, TMED4, LY6G6F, AGER, TNF, TSSK6, GRINA, MEF2B, LOC110384692, SPDEF, ANKRD31, SAPCD1, MISFA, TDRD15, RSPH6A, ATF6B, PTPN11, APOC2, DNM2, ABCG5, MICB, TRIM10, SMARCA4, HAVCR1, USP35, TRAFD1, NAT2, POU5F1, HLA-DQB1, CERT1, UBXN4, HMGCR, GNL1, BAG6, RAB3GAP1, AMIGO1, LY6G5C, SUGP1, MYLIP, CLIC1, MCCD1, DDX39B, TMEM25, SLC22A1, GPR61, DDX28, GCKR, SDCBP, CDKN2D, TCEA3, SPC24, SFTA2, VIM, ILRUN, FGF21, CFB, PPP1R2B, EFCAB13, SURF6, TOP1, SLC44A2, CCDC92, SIK3, BCL3, RNF5, PPP1R18, ANKS1A, GEMIN7, ILF3, NELFE, NRBP1, CILP2, C1orf146, NPC1L1, PPM1G, HLA-DRA, VARS2, TBKBP1, TRIM39, ROMO1, ZPR1, IER3, FAM117B, PLG, VASP, NECTIN2, GNAO1, FADS3, APOM, RCN3, RPAP2, CYP21A2, RPP21, ICA1L, LIPC, HNF4A, DHODH, TRIM54, MPIG6B, USP1, TCF19, BABAM2, CELSR2, TSBP1, STKLD1, OMG, TRAPPC6A, BCKDK, EVI5, PCSK9, TSPAN16, CNBD2, TNXB, SGCD, BORCS8, EMILIN3, RNF214, DDR1, ATP6V1G2, DXO, SLC22A3, APOA5, DDX56, SIDT2, PSRC1, GATAD2A, PRRT1, ABCF1, C19orf38, PKD1L3, NRM, ZBTB12, GAB2, IGF2R, MPV17, TM6SF2, DDAH2, QTRT1, ABCG8, PRSS8, DIPK1A, SPATC1, PPT2, LTA, UBE2L3, AP1M2, C4B, C4A, KRI1, ZRANB3, GLMN, GNAT2, ZNF512, SP4, KCTD10, CDSN, ZNF14, IGSF23, NKPD1, C12orf43, DOCK6, GMIP, ADAMTS13, NR2C2AP, HP, VWA7, HSPA1B, C20orf173, REXO4, DNAH11, CHLSN, C18orf32, ATXN7L2, ZFAND2A, BTNL2, DHX38, FADS2, SLC4A1AP, OGDH, ABCA1, TRIM15, FUT1, NCAN, GPANK1, MUC22, MCM6, ZNF513, ERGIC3, LY6G5B, MAU2, MKRN2, SORT1, PACSIN1, C6orf47, CARF, CETP, VNN2, LPIN3, TIMD4, UBXN2B, MYBPHL, TMED1, PSMA5, FEN1, SCARB1, BLTP3A, QPCTL, YDJC, BUD13, MICA, NSMAF, PBX4, EHMT2, AGPAT1, SLC18B1, SPTY2D1, HLA-DRB5, HLA-B, USP24, R3HDM1, ABO, FADS1, DMWD, ADAP1, MARVELD3, MRPL33, PCSK7, PPP1R37, SPATA31H1, KAT8, PSORS1C2, PVR, PARP10, GPSM3, GIPR, ZHX3, FUT2, NOTCH4, APOC1, WDR5B, KANK2, MYO5B, MDC1, PHLDB1, TRIM39-RPP21, SYPL2, DARS1, HAPLN4, WHR1, FRK, RASIP1, PHC1, DHX16, DCPS, C4B_2, PHLPP2, TOMM40, SLC17A1, FNDC4, TXNL4B, BCAM, HLA-DQA1, NYNRIN, RAF1, FLOT1, HLA-DOB, LPA, ATXN1L, AMPD2, SLC12A4, GPR146, CSNK2B, PLEC, ACAD10, MAP3K19, TRIM40, MTARC1, IST1, APOB, POC5, IZUMO1, THAP11, TIMM29, CEACAM19, AIF1, CYP7A1, CCDC121, PBX2, NT5DC1, DLG4, HPR, ANKDD1B, MUCL3, SYN2, HECTD4, ANGPTL3, HNF1A, ZNF821, HLA-C, RAB3IL1, YIPF2, C6orf15, PLCG1, RPL17-C18orf32, MYRF, APOE, OASL, LDAH, SIX5, UGT1A1, ELAPOR1, TAGLN, GPAM, DYNC2LI1, SNX17, BORCS8-MEF2B, DOCK7, TMEM258, CEACAM16, CARM1, GCNT4, SKIC2, APOC4, SH2B3, CYB561D1, SUPT7L, MUC21

Column: 13059_2019_1801_MOESM2_ESM.xlsx-Table_S14-PubMed_hits_results_of_differently_significant_genes_of_height
Caption: schizophrenia, the top driver tissue remained the frontal cortex (BA9) (p = 3.3E−11 and **2**)  Supplementary Excel tables (XLSX 233 kb)
Genes (84): GDF5, HMGA1, ZNF367, SNAP47, CDC14B, ANKS1A, C17orf67, CCDC78, INSR, COLGALT2, LIN28B, NHEJ1, CDK5RAP1, GATAD2A, NCOA1, UQCC1, PPIF, SOCS2, ZNF678, ZNFX1, NCAPG, ACSS2, CTDSP1, BCAS3, DOT1L, ACBD4, CHCHD7, H2AC6, CENPW, VTA1, FUBP3, ITIH3, STRADA, BAG6, ZCCHC24, VARS2, SLC22A4, NECAB3, DIPK1A, PPM1B, MAP3K3, SDR16C5, NCOR2, DDR1, HFE, TGFB2, EIF4E2, H2BC5, PKN2, MFGE8, MYO9A, EIF6, P4HA2, PITX1, IHH, EPB41L1, RBM39, NMT1, H1-1, FRS2, ECM2, ADCY3, HLA-C, USP37, TSC2, DNMT3A, GABBR1, ANAPC10, CATSPER3, PPARD, SV2A, FILIP1, SOX5, FKBP5, TNXB, AOPEP, CENPP, MTMR11, TSSK6, TSEN15, CAMKMT, EFR3B, FAM133B, EIF2AK3

Column: 13059_2019_1801_MOESM2_ESM.xlsx-Table_S14-Unnamed_7
Caption: schizophrenia, the top driver tissue remained the frontal cortex (BA9) (p = 3.3E−11 and **2**)  Supplementary Excel tables (XLSX 233 kb)
Genes (454): GHR, FNBP4, ACBD4, ADAMTS17, TSEN15, ADAP2, COLGALT2, IHH, IGF2BP3, DGKE, SACK1C, CASKIN1, EBPL, OR14J1, SLC22A4, BTN1A1, SCUBE3, FLI1, SDHB, NCOA1, NFKBIL1, FNDC3B, ALPP, MMP24OS, FUBP3, ACSL6, H2BC5, LTBP1, IGF2BP2, RPL17, ZNF367, PRELID1, H4C3, GNA12, CLPS, CDK6, CYP27A1, RPIA, PDE3A, EDEM2, ECI1, DIPK1A, SV2A, H1-4, BLTP3A, TSC2, POLR2A, NUDT3, MSH5, CDC42SE2, TULP1, TRIM13, POMC, TNF, RYBP, MARK3, RNF25, H2BC9, HMGA1, CIAO3, GDF5, ESR1, CCDC78, ACAN, CROCC, ANAPC10, ZSCAN2, DNAJC27, CENPW, TTLL4, MICA, IGF1R, ITIH4, CCHCR1, MCCD1, IL3, H4C1, LIMD2, EFEMP1, CFAP65, C6orf47, SLC35D2, ZNF664-RFLNA, SMARCD2, EGFL8, PKN2, PXMP4, PEX1, JAZF1, STRADA, SAMD4A, ZNFX1, LOXL2, PRRT1, CCDC47, ZNF311, H3C7, SPON1, DDR1, PRRC2A, E4F1, GH2, EPB41L1, SOCS2, SMIM29, MEIKIN, ZBTB4, ITIH3, SIX6, HLA-DQB1, MFAP2, FGF11, PITX1, SOCS5, C4A, CNPPD1, CENPO, IRF1, CHMP4B, SNRPC, MPIG6B, DOCK3, PLAG1, FTSJ3, TGFB2, STAU1, C14orf39, SLCO1C1, ERGIC3, H1-1, SENP6, SLC25A37, FAM133B, CENPP, EIF6, NECAB3, GFPT2, CABLES1, C2, BCAS3, CAMKMT, JMJD4, DIS3L2, TSSK6, H6PD, GABBR1, CCDC66, METRN, CYP21A2, ATP6V1G2, DDAH2, DDX39B, ECM2, LTBP2, HLA-C, DYM, RNF5, CSF2, PCSK5, ADGRG6, H1-6, ATP5MC1, GPSM3, HFE, MUC22, PADI2, C17orf67, SLIT3, L3MBTL3, CNOT9, H1-2, ID4, AGER, ZNF76, DCAF16, ZNF341, OR2J3, RPS10, NPR3, GPANK1, TACC3, CATSPER3, KCNH6, OR2B3, ZBTB20, PIEZO1, LIN28B, MICB, FILIP1, TEAD3, SCN4A, MYO6, FAAP20, ZFAT, ADAMTSL3, BCKDHB, SPI1, OR2W1, LSM2, H2AC7, DDX42, CLIC1, SYN3, TACO1, PAPPA, HAGHL, NCOR2, ATP13A2, ACSS2, CDK2AP1, DCAF7, ANKS1A, FBXW11, SNAP47, C4B_2, PSORS1C2, PITPNM2, AKR1C1, SOX5, TSBP1, TP53INP2, BICD2, CELF1, FRS2, ANTKMT, PRKCZ, FGFR4, DYSF, PNKD, ADCY3, PTCH1, H2AC6, FANCE, PTRHD1, LYN, H3C4, C4B, ITGB8, AGPAT1, HHIP, SLC26A8, HLA-B, NELFE, DYNLRB1, RBM48, OR5V1, RBM39, SUPT3H, GGT7, LACTBL1, EIF4E2, CEP250, AAR2, MUSTN1, VARS2, FAM184B, NUP160, SFMBT1, SBNO1, NCOA6, PPARD, QSOX2, MYO1F, RPL17-C18orf32, LOXL1, ILRUN, DXO, HABP4, DLEU7, PML, USP37, SCAND1, CRADD, HLA-DRA, NFIC, CCDC91, H4C5, STOML1, PLCD4, POU5F1, CTDSP1, BOLA1, WDCP, AMZ1, RPS10-NUDT3, BCS1L, GHSR, RETREG2, GLI2, BAHCC1, VIL1, ZBTB12, PBX2, CPNE1, STIMATE, LOC110384692, PPIF, BAG6, NDUFA13, ROMO1, ITCH, SLC23A3, PPM1B, OTUD4, NFAT5, EHMT2, WHR1, LCORL, H4C8, H3C6, SLC44A4, CEP120, GSS, TMEM129, HTR1D, CSH1, H1-3, SPRYD7, ABCE1, DEF6, BRICD5, H4C6, CBFA2T2, ARFGEF2, ANP32E, CDK5RAP1, TULP4, MFGE8, CLPSL1, ATAD5, SF3B4, BMP6, SLFNL1, CPZ, GATAD1, ATF6B, ZCCHC24, H2AC4, MUCL3, B3GNT8, SLC22A5, NHEJ1, MYH7B, NPPC, CHCHD7, MTMR11, RREB1, CSHL1, KLHL29, UIMC1, VTA1, SNTA1, CDC14B, PXDN, ZBTB38, HMGA2, SPAG4, SH3PXD2A, TRIP11, H2BC3, DOT1L, NSD1, SDR16C5, HMCES, C20orf144, NMT1, SCMH1, IPPK, NFS1, C20orf173, SH3GL3, SPDEF, PSORS1C1, CSE1L, H4C4, RBM12, NOTCH4, PDLIM4, INSR, PHF20, P4HA2, RAPSN, SLC39A13, LY6G5B, MSL2, EFR3B, OR2J1, CSNK2B, PROCR, NCAPG, CNBD2, MAP1LC3A, PRKG2, AIF1, SMIM23, PIGU, PSMC3, H3C8, H3C1, NCR3, STIMATE-MUSTN1, MYO9A, DNM3, MAP3K3, UQCC1, TNFSF10, SERPINH1, PSMC5, PHF21A, DNMT3A, ZNF142, RFT1, HMGN4, KCNRG, CSH2, OTUD7B, MLST8, ARMC12, SKIC2, HSPA1L, CHRNB1, AGBL2, TCF19, DDX27, STK36, MOG, RASA2, ENPP2, LTA, AP3D1, LY6G5C, MMP24, H3C2, RFLNA, FKBP5, GATAD2A, PGP, MFSD2B, AOPEP, TRPC4AP, EIF2AK3, TNXB, HEXIM2, E2F1, TBX2, APOM, BNC2, FGF18, ZNF678, CD79B, CFB, PPT2, PLCD3, GSDMC
